Paper: PMC5499126
Source: Rummagene, which extracts columns of genes from supplementary tables. Genes are given as human symbols even where the study used another organism, and not in the table's order.

Column: 2171.nxml--Gene_Symbol
Caption: list of genes present in at least 10 of the significant pathways is in **Table 3**  Genes present in 10 or more significant pathways (Fst)PLCB3PLCB1PRKCAPRKACAPLA2G4APRKCGITPR3ENSSSCG00000000175ENSSSCG00000023437ADCY2MAPK1ADCY3ENSSSCG00000007833ADCY4
Genes (11): ADCY2, ADCY3, ADCY4, ITPR3, MAPK1, PLA2G4A, PLCB1, PLCB3, PRKACA, PRKCA, PRKCG
